Paper: PMC3752676
Gene lists read by software from the paper's tables and supplementary files (Rummagene). Names were converted to human gene symbols, whatever the organism studied; row order is not kept.

Column: v1.xml-Table_3-Symbol_1
Genes (12): ADRA1D, DRD2, EYA4, GATM, GBX2, GPC4, NEUROD1, NPY, NRP2, PCSK1, SEMA3D, TPPP3

Column: v1.xml-Table_4-Symbol
Genes (21): BAMBI, BMP3, BMP4, BMP7, BMPER, DACT1, DLL1, DTX1, DTX4, FGFBP2, FRZB, FZD3, HES1, HEY2, KREMEN1, LEF1, PRICKLE1, PTCH1, PTCHD1, RSPO1, SHH

Column: v1.xml-Table_4-Symbol_1
Genes (18): DISP3, FSTL4, GDF6, JAG1, JAG2, LFNG, NOTCH1, SFRP1, SIX1, SOST, TENT5C, TGFB2, TLE1, TLE2, TLE3, WNT11, WNT4, WNT7B
